Source: Rummagene, which extracts columns of genes from supplementary tables. Genes are given as human symbols even where the study used another organism, and not in the table's order.

Genes (7): ABCC4, ALDH2, NUDT15, SLCO1B1, TPMT, UGT1A1, VDR
Column: 41598_2021_Article_98877.nxml--Gene
Caption: in CMDB Chinese and other populations, we chose the common functional variants in ABCC4, SLCO**1**  VAF with clinical relevance in CMDB Chinese and diverse gnomAD populationsLatinoABCC4SLCO1B1ALDH2TPMTUGT1A1VDRNUDT15

Paper: PMC8478937
